Paper: PMC9472007
Source: Rummagene, which extracts columns of genes from supplementary tables. Genes are given as human symbols even where the study used another organism, and not in the table's order.

Column: BTM2-7-e10316-s001.docx-1-Gene
Caption: using NCBI Primer Blast. The sequences of the primer pairs are listed in Table **S2**  Table S1 The protein amino acid sequence of map‐PD‐L Table S2 Primers for RT‐PCR Figure S1. map‐PD‐L1 can bind to PD‐1 (A) Schematic diagram of ELISA. (B) map‐PD‐L1 could bind to PD‐1, and the binding efficiency was proportional to the incubation concentration of PD‐1. Figure S2. Effect of map‐PD‐L1 inhibition on macrophage cells infiltrating renal graftSpecimens used in this analysis were obtained 5 days after kidney transplantation. Representative images and quantification of CD68 cell infiltration in allograft lesions. Quantitative cell counts of CD68+ cells. Results represent mean cell numbers ± SD of 5 random views per sample (*P < 0.05). Figure S3. map‐PD‐L1 preconditioning of the donor kidney regulated the level of graft inflammatory factors after transplantationUsing RT‐PCR, the levels of IFN‐γ, TNF‐α, IL‐2, IL‐4, IL‐6 and IL‐17 in the graft were all found to be lower in the map‐PD‐L1 group (A), while, the levels of FOXP3 was higher in the map‐PD‐L1 group (B). Data is shown as mean ± SEM, and groups consisted of at least 5 animals. * P < 0.05, when compared to the control group using a Student's t‐test  Click here for additional data file
Genes (6): FOXP3, GAPDH, IL17A, IL2, IL4, IL6
